Paper: PMC5379715
Source: Rummagene, which extracts columns of genes from supplementary tables. Genes are given as human symbols even where the study used another organism, and not in the table's order.

Column: 40104_2017_162_MOESM1_ESM.docx-0-Gene; 40104_2017_162_MOESM1_ESM.docx-1-Gene
Genes (19): ACTB, CCL2, CCL5, CXCL6, CXCL8, GAPDH, IFIT3, IL1B, IL6, IRF3, LTF, MYD88, NFKB1, PTGS2, TLR2, TLR4, TNF, TOLLIP, UXT
